Paper: PMC7664090
Gene lists read by software from the paper's tables and supplementary files (Rummagene). Names were converted to human gene symbols, whatever the organism studied; row order is not kept.

Column: 12935_2020_Article_1578.nxml--Gene
Caption: The aforementioned findings suggested that miR-**3**  Top 10 core genes in PPI network input genesTLR4LCP2TNFSF10KCNQ1IRF8ETS1ITPR1IGF2MAFBANK3
Genes (10): MAFB IGF2 ETS1 ANK3 TNFSF10 KCNQ1 ITPR1 LCP2 TLR4 IRF8
